Gene lists read by software from the paper's tables and supplementary files (Rummagene). Names were converted to human gene symbols, whatever the organism studied; row order is not kept.

Genes (14): CD44 GPC1 GPC3 GPC5 HPSE HS2ST1 HS3ST2 HS6ST2 SDC1 SDC2 SDC3 SDC4 SULF1 SULF2
Column: fendo-09-00483.nxml--Unnamed_0
Caption: enzymes, which catalyze the various steps of HS synthesis with very little redundancy (Figure **1**)  Deregulation of HS and HSPGs and enzymes involved in HSPG metabolism in cancerEnzyme involved in HSPG metabolismHS2ST1HS3ST2HS3ST3B1 and HS3ST4HS6ST1 and HS6ST2HS6ST2HPSENDST1 and NDST2SULF1SULF2HSPGAgrinCD44Collagen XVIIIGPC1GPC3GPC5PerlecanSDC1SDC2SDC3SDC4TbRIII

Paper: PMC6118229
